Paper: PMC4486861
Source: Rummagene, which extracts columns of genes from supplementary tables. Genes are given as human symbols even where the study used another organism, and not in the table's order.

Column: supp_020099_DMM020099supp.pdf-1-Gene
Caption: Supplementary Material
Genes (8): AFP, GAPDH, GATA4, MIXL1, NCAM1, NR2F2, RUNX1, SOX17
